Paper: PMC3912012
Gene lists read by software from the paper's tables and supplementary files (Rummagene). Names were converted to human gene symbols, whatever the organism studied; row order is not kept.

Column: pone.0087680.s005.docx-0-Symbol
Caption: of which 85% are highly expressed in M1 and 15% in monocytes (Figure 3A, **Table S4**)  Complete list of the genes differentially expressed between untreated monocytes and M1 macrophages, extracted from database. (DOCX)  Click here for additional data file
Genes (96): ATP2B1, SLC26A2, HIVEP1, SERPINB9, SLAMF7, CCL20, P2RY13, GCLM, TNIP3, LPAR6, CD1D, SDC4, SLC7A11, DNAJB4, KANK1, NAB1, CCL7, TNFAIP6, DUSP4, HIVEP2, UAP1, RAPGEF2, LHFPL2, CCL4, KCNJ2, TNFSF14, CLC, EIF4E, IL36G, INHBA, CCR7, OLR1, ZC3H12A, SPHK1, SPINK1, TNFSF15, SLC35A1, LAMB3, ATP13A3, DNAAF1, DRAM1, ADORA2B, F3, CEBPD, CA2, ITGAV, IL12B, ABL2, MS4A6A, KMO, SERPINE1, AKAP12, LRP12, MMP10, RCBTB2, PTX3, NR4A3, PDSS1, TNF, PMEPA1, CCL2, IL6, SPP1, STK38L, TPST1, RRAD, MAFF, NFKB1, IL1A, FUCA1, ICAM1, JAG1, LPL, FOS, EHD1, ZBTB10, IL1RN, PPP1R15A, ADORA2A, NRIP3, PHLDA1, FGL2, RGS13, GIMAP6, GEM, MSC, SLC39A8, HEY1, SAV1, TRAF1, CXCL1, RTN1, SLC7A5, DPYD, PHLDA2, MAMLD1

Column: pone.0087680.s006.docx-0-Symbol
Caption: of 107 genes, 62% highly expressed in M2 and 38% in monocytes (Figure 3B, **Table S5**)  Complete list of the genes differentially expressed between untreated monocytes and M2 macrophages, extracted from database. (DOCX)  Click here for additional data file
Genes (107): CCL18, MREG, HBB, NLRP3, TREM2, PDE4B, LGMN, HPSE, C1QA, ADGRE1, TMEM135, CD59, MAOA, SELL, CTSC, MSMO1, SCD, SLC38A6, BHLHE41, FCN1, PID1, A2M, PPBP, S100A8, CCL13, RAMP1, SLAMF8, VCAN, VSIG4, PLPP3, PF4, HAMP, DACT1, GDF15, FAH, OSBPL1A, LYSET, ADAMDEC1, FABP4, NPC1, ALOX15B, TBC1D16, DNASE1L3, FCER1A, VNN2, MARCKSL1, CLEC5A, PLAC8, MXD1, CD69, SRPX, SIK1, TFPI, MS4A4A, CCL23, CD244, NR4A2, NUPR1, ADORA3, EREG, SLCO4C1, CRISPLD2, HS3ST2, SLC1A3, CPM, AMIGO2, FYN, RNASE2, SELENOP, NR1H3, CXCL8, PMAIP1, DAB2, APOC1, CD93, FARP1, SLC47A1, THBS1, OLFML2B, APOE, DHCR24, PXDC1, FADS1, EGR1, ACP5, LGALS2, QPRT, IFI44L, DENND4C, ICAM3, GSDME, CHST2, TNFSF10, GPNMB, IFITM1, CLIC2, FOSB, PDGFC, PMP22, IL17RB, DUSP6, PLTP, RGS2, S100A12, CYP51A1, CTSK, C1QB
